Paper: PMC3507475
Gene lists read by software from the paper's tables and supplementary files (Rummagene). Names were converted to human gene symbols, whatever the organism studied; row order is not kept.

Column: v1.xml-Table_1-Genes
Genes (9): LUC7L2 PRPF8 SF3B1 SON SRSF2 SRSF6 U2AF1 U2AF2 ZRSR2
